Gene lists read by software from the paper's tables and supplementary files (Rummagene). Names were converted to human gene symbols, whatever the organism studied; row order is not kept.

Genes (2408): CDV3 STAM2 GCLC XPOT PID1 ENG DDI2 HGH1 RILPL2 MCU AGPS CDC5L RTN4 ARHGDIA WAS RECQL GSDME TRAPPC12 ACTG1 PDCD11 ATP6V1H NUP35 SAE1 ANO10 HMBS EIF3E FNDC3A VTI1B KYNU MFSD1 QKI YKT6 RAB25 SLC25A3 PSMD3 STX10 NDRG3 RENBP MYL12A TXN PKM NAA25 RFC5 GLIPR2 COMMD2 RBM27 FAM20C UQCC2 PTPRJ RSF1 GLS RPL30 TAGLN2 LSM8 FLI1 RPS8 RAP2A TAPT1 TNS3 GBP2 XRN1 TAOK3 NUP58 RPS27A NUP133 CLIC4 LRSAM1 PSME3IP1 CD99L2 POLR2B UBTF EIF4H POR RPL10A CBR3 IQSEC1 SCO2 AARS1 CASP9 TRMT10C YWHAZ CLPX ECI2 RIDA A2M MAT2B CA2 ISY1 TGM2 C4B PSMD9 CSRP1 DIABLO ADAM28 PSMC6 ABCD1 GGH CTTN SPAG9 OVCA2 FRMD8 EIF3A GSTO1 VAV2 SEC24A BTF3 UGP2 ISOC2 CFDP1 UFC1 HOOK3 DDX3X DPM1 NME3 TOMM6 SURF1 MED25 TXNDC17 C2 LUC7L3 MARCHF5 VRK1 FTSJ3 MRPS7 GOLGB1 IL18 CCNK CTDNEP1 CHMP2A SARS2 NEK9 RAB1A IWS1 DIS3 NUP85 SPCS1 PI4K2A NRDC GTF3C4 RASSF5 H1-5 MIA2 NQO1 COX5B SRSF1 RPS13 BOLA2 MTFR1L STMN1 RAD21 CCAR1 RDH11 ATP2B1 C3 ADRM1 ERH DGKZ SERPING1 DOP1B GSR SRRT DHCR24 VAV3 HINT3 SNRPD1 EMC2 PCID2 SEC24D MOB1B GLUL ZFR LGALS1 FBP1 OSBP PGLS SSH3 GLUD1 ATXN2L GCSH LRRFIP1 CTBP2 CKAP4 RPS7 GSN PPP1R18 NPM1 BLOC1S6 MAOA GTF2F1 PON1 SAAL1 DHRS7 MCMBP NRP1 EIPR1 ABCF1 WDR82 CXCL5 COA6 APMAP PECAM1 CKAP5 CRABP2 ARL15 ERMP1 UBE2V2 PSMB5 MRPS18B ORM2 IMP3 ACADVL VPS52 RPL23A CRYZ ABRAXAS2 TOR1AIP2 MMP24OS TGFBI SLC30A1 EMC8 SMS CYB5A CCT8 RPL38 CNOT1 SEC63 HEBP1 CNOT3 HINT1 DDX6 ASMTL HEATR5B COPS4 COPS7A C1QB DNAJC5 AAGAB EXOSC4 RNH1 ARHGAP1 DDX47 ERBIN GABARAPL2 WDR70 CALU NUMA1 CHMP1A BAG5 FNTA ARHGDIB PPIL3 LMNA UROD LBP ANXA2 UBQLN2 CD40 CPN2 UBAC1 TMED8 MTA2 UBE3B DDRGK1 HSPA4 TOP1 TBC1D4 BCL2L13 IARS1 APOL1 OAT TXLNB HTRA1 ITIH1 CAMLG CDK12 MCFD2 MRPL2 FAH COMMD9 PON2 LMAN2L PSIP1 SERPINF2 LRG1 HNRNPLL ZFC3H1 ATP2A2 NUP62 PSMG3 TCEA1 SMARCA4 APOOL LRCH1 HPR SEC61B RCL1 PPA1 NENF ACLY MAP2K2 PUDP ATP5F1C TREM2 ITIH4 HVCN1 HAVCR2 PACS1 DUSP12 UQCRC2 BDH1 PRPSAP1 AKAP13 RCC2 PTPN1 PSMC3 SYPL1 TSR1 SPCS2 EHBP1L1 TMBIM1 EXOSC1 CDK2 TUBB2A SLC1A3 LMNB2 AHCYL2 METAP2 SGTA MRPL15 BCKDHB C8B RING1 CLUH GYG1 ICAM3 EIF3K MPDU1 GDI1 ATP5F1A AKAP8L EPB41L2 HDLBP CD99 MACROH2A1 CTPS1 ERGIC3 TRPM1 CPSF6 GALE PRPF31 MAPK14 GPI ACSS1 NOMO3 SEC61G PSMB6 SLC2A6 GDI2 NDUFAB1 DRG1 MDH2 SDCBP ARMCX3 UFM1 PWP2 PTMA RPL27 CUL4A DGAT1 MBOAT7 SRPK1 PSAT1 KIFC1 UBN2 AIMP2 TBC1D2 FMNL2 HIBADH TMEM165 APOD MAGOH COX20 DCPH1 PCCA MRE11 SGTB RAB3D TXNDC9 LRMDA CD101 SHMT2 RAB5A TPRKB ARRB1 BTAF1 ACSF2 HPRT1 RPL17 PPP1R21 PSMA1 PSMD8 GPNMB ATP2C1 ARMH3 GET4 ENO1 PTPN6 PRPF4 RPS28 MYD88 C2CD5 FAHD2B EIF3C PTGR1 NOC4L SELENOT VMA21 FKBP2 LNPEP NDUFB8 PDK1 AKR7A2 IPO13 UFSP2 PYM1 SLC25A20 UBFD1 PC COBL DDX21 CAPZA2 KRT2 SLC5A3 PPP1R14B ARFRP1 CHMP4A PLCB2 NAA40 ACTBL2 HIF1AN UBE2M PABPC4 CYBA CYTH3 CIAPIN1 PSMA6 ZC3H7A CAPG NBAS SFXN3 NACC1 XPO4 DOCK8 WDFY1 ZMAT2 MECP2 ATP1B3 PTMS PSMD12 DLGAP4 PDIA6 LACTB USP24 RBM47 RAB34 AMFR LPP GRB2 APOBR INF2 GLE1 IREB2 NOP14 PDCD6IP CNDP2 TRMT61A GGA2 PTRH2 TSC1 COPS8 JUP SNRNP40 SRSF9 PYCARD DCUN1D1 LSS TIMM9 RPL19 SET OXSM IAH1 OGDH MARCKS MRPS31 CCDC93 IRF3 RPL5 FGD4 CFL1 PTCD3 EIF5 MAT2A RAB32 RSL1D1 KRT85 RFT1 RNF126 S100A6 TIMM44 WDR37 ACTN1 ATP5PF SELENOF VIM CCDC88A NCBP2 POFUT1 TUBB6 DKC1 MOB4 NFKB2 MRPL19 POLR2D EXOSC8 CASP3 MRPL16 POLR2J ACOT13 MAPRE1 THTPA RUFY1 CD9 TPI1 FLAD1 SIPA1 PSEN1 COXFA4L3 RRAS CCAR2 TIAL1 BAG1 MRAS DNAJB12 DYNLL1 RAB9A SERPINF1 ACTN4 TAOK1 DCTN5 DENR SYMPK HNRNPF APOA2 HLA-B LIMD1 UQCRH ITGAM SF3A2 RPL4 CUL5 PYURF SMG9 HSP90B1 MTDH ILF3 GBE1 CPQ EXOSC3 ACAA2 MAPK3 ACP2 BCAT2 ARPC5 ATP5F1B RPL7 NAGK ATOX1 MYH14 LANCL2 DUSP23 STXBP2 PDIA4 ARHGAP10 MZT2B FDX2 GPRIN3 AAK1 AP1S2 XRCC1 PLG CD2AP FRMD4A PANK4 EIF3L PDS5B AKR1A1 CANX SNTB1 MPC2 DCTN4 SDF2 RBM25 SRSF4 NFATC1 SF1 ACP1 NQO2 ABHD14B CLC MAPK1IP1L SHTN1 RANBP3 CAPZA1 LAMTOR4 LMAN1 KMO ERLIN1 ADISSP ACOT7 UBE2K TGFBRAP1 RAB18 DCTPP1 NCF1 CLCN7 KNG1 SPEN SELPLG PAPSS1 WDR26 AIDA BZW1 PPP1R2 DYNLT3 TRAM1 DNAJC7 COPS5 VSIR QPCTL BECN1 CDK5RAP3 PPP6R2 SF3B1 CRAT LSM4 RMDN2 ETFDH SEC24B ATM CCDC124 PABPN1 CD82 TEX264 GGA1 CARS2 PPP3CA DHODH COPG2 WDR77 RPL11 CEBPZ ACOT2 FIBP PPIB CAP1 NMD3 C4A CCDC6 ASCC2 MTAP PCYT1A MVD TUBA3E DHX30 LDHC CHI3L1 P2RX7 LGMN CD2BP2 LYPLA1 EFTUD2 HDGFL2 KYAT3 ZEB2 SH3GLB1 ZMPSTE24 SMCHD1 HSPE1 ADAM8 PPFIA3 ENTPD1 PDCD5 ME2 QTRT1 LARP4B ATP13A3 AKAP11 SLC15A3 XPO5 ACTR3 RER1 MAGI3 TRMT1 RBX1 IPO4 HNRNPA2B1 EPN1 PSMB3 NEDD4L DNAJC3 HSPBP1 BIN1 TOMM34 KIAA0930 SAR1B CDK1 ARPC2 CASP6 SFXN1 NDUFA13 DNAAF5 TNIP2 EWSR1 ZRANB2 COQ5 ARAP1 RAB29 TMEM11 NECAP1 RRBP1 MRPS27 RBM12 PTP4A2 HSPA5 PLEKHO2 NCSTN DHRS9 CORO1C SEC24C LPCAT4 TRAPPC8 MAPRE2 HNMT PRDX1 GNG2 HGS ACSL3 PDCL3 TMX1 ATP6V1A RAB27B TLN1 CTCF SNRNP70 SUPT5H NDUFS3 TCF25 IQGAP1 DCTN2 SMU1 AKR1B1 PDXDC1 SLC27A4 TLN2 GALK2 PLS1 PGD GTF2E2 TOP2B ADSL CORO7 SUMF2 ITGB4 AHR DAGLB COTL1 DPYSL2 DCTN3 HADHA MTCH2 TBL2 CARD9 SORL1 HEXB NDRG1 ATAD1 PDE12 STOML2 GNA12 SMPD2 HMOX1 GRWD1 NDUFA5 GCN1 APAF1 TM9SF2 MIA3 SYNGR2 LACC1 CLPTM1 PPP4R2 IQGAP2 STRIP1 YPEL5 DGKH CPNE1 SLC31A2 NSF SRSF6 STK10 GALNS PTBP1 GM2A ACTR10 TOM1 THBD SF3B5 TBCB PTPN18 KHSRP PPM1A AK3 PBXIP1 ANKHD1 RSU1 MYH13 NSFL1C DDX24 SRRM1 PTPN11 ATP6V1B1 BRAP NIPBL NAP1L1 SPATS2L LSM6 MGLL ATXN2 RB1 PDS5A UBE2F NAA15 ADSS2 PCBP1 PPM1G IGLL5 OTUD6B RRM1 PREB KRT10 RAVER1 UBA1 NADK2 GNA13 EPB41L3 EPRS1 RPL8 TAF15 NCBP1 TRAPPC13 RPS17 LACTB2 ARHGEF1 EDC3 ARFGAP1 IDI1 COQ9 LAMTOR1 PPP5C PHB1 PEX19 HECTD3 NBEAL2 AP3M1 KRR1 MFAP1 PAK2 RANBP10 UBA3 WDR33 TEX2 SYCP3 QTRT2 CAMK1 MGST1 COMMD8 ELAVL1 RPL18 DICER1 ARFGAP2 CC2D1A TXLNA BST2 TMPO PTPRO SIRAL1 ZFAND2B SAFB SRC TMUB1 GPD2 RPS19 CFAP43 CCT3 ARFGAP3 SLC9A9 FTO CSNK1G2 TMEM179B TBC1D8 MRPL14 CYTH4 DNASE2 NAT10 THOC2 TSC22D1 DOCK2 MBNL1 RIPK2 SERPINC1 CCNT1 GRK2 BKGD PRKAR1B CHCHD4 ROCK1 PPP1R9B ARHGEF2 OXR1 GAK STAU1 NUP153 SRI GIT1 RNF214 YBX1 PRPF38A TMEM258 UBE2L3 ALB NUP160 ARMC9 ADH5 DNAJB11 WBP11 ABCB7 ACIN1 FCER1G RPLP2 NUCB1 MMP14 LMAN2 LRRC25 RPL13A IDH3B MAP2K3 EIF4G1 SRM MRPL43 ILK KPNA6 NUP43 H1-3 APOC1 SEPSECS PRDX6 NONO PCYOX1 UCK2 BUB3 SF3A1 ITGAV CEP162 COG6 SEC22B TXNL1 TNFAIP8 PUM3 SH3BGRL ARMC1 INPP1 C4BPA VPS50 COPZ1 YIPF3 GPC4 DENND4B UQCRB MAPK13 SBDS ENDOD1 EXOC1 WASHC3 GTF2A1 ALG5 CTSB FGR SH3BP1 LRRC57 LARS2 PSMD11 DUS2 SNX27 MRPL48 TPK1 SNCA RAB22A CFI ALKBH5 TMSB4X ADA2 CFAP44 GSS TMEM205 FPR1 STIP1 DST ENY2 SMPD4 MNS1 TFB1M HPS6 BANF1 RHOG TRAPPC11 MICU2 ALDOC APOE SCAMP3 APOH IST1 SSR3 HPX STX3 WIPF1 LOC102724971 SUMO3 LLGL1 LYZ RBM17 MIX23 C1R SPG21 COG7 HACD4 SAMHD1 LARP1 RAB2A RXRA BCAS2 ITGA5 RPS9 NAXD ATAD3A PLXNB2 SLC1A4 ACTRT3 DDX39B H1-4 COX4I1 ETF1 ZFYVE26 MAN1B1 SERPINA3 OSBPL9 PRDX4 RRP12 LZIC EIF4G2 LXN L3HYPDH EPS15 PURB PLEKHG4 RPS16 IFI35 PPP6R1 SULT1A3 NAA10 SIRPA HCCS EIF2S1 SPNS1 SDF4 GGCT ESD HPCAL1 VASP SH3PXD2B GRN COX5A FOLR2 PDLIM5 PML PSMD1 SLC4A4 ATP6V1B2 LSM3 DNAJC2 EPS15L1 TBC1D9B UBXN1 VMP1 TRIM25 PYGB FTH1 RPS18 SLC46A1 ACTB PRPF19 GARS1 RAD50 RAP2B PRKCB TST BORCS5 SF3B3 ORM1 IRF2BPL BRCC3 PPP6C IFI30 CAPN2 XPO1 PSMD10 PIP4P1 STT3B LDHB MYCBP TBK1 NSUN2 SRSF7 TSLIG3B POLE3 PHB2 RNASEH2A C19orf25 HBA1 AVEN FLNA BAX PPID IKBKG LPXN SQSTM1 GCHFR RARS1 UBXN6 TRAPPC4 PIK3R1 GAPVD1 TRIM38 WARS1 CIAO1 PPP4R1 CLTA UCHL5 AACS MVB12A ASL CEBPB BCLAF1 YWHAH THUMPD1 TRIM22 TELO2 TOMM22 QDPR PRRC2C RPL23 TWF1 LRPAP1 CYB5B TRIP10 ATP2A3 RPS21 PRMT3 PGPEP1 ANXA11 ALDOA MRPS10 HSBP1 LBR MYOF MGAT3 CIAO2B SPR NMNAT1 UPF1 PIK3AP1 RPL22 RBM22 MCM5 FDX1 VTN NOP58 PSMA7 FXN CYB5R1 HCLS1 ACTN3 EIF4B ERCC2 NPTN EIF3G G6PD MRPL50 FABP5 UBE2G2 USP47 ELP5 ALDH18A1 LASP1 RASAL3 STRAP EXOC7 PSMC2 MRPL1 NDUFB4 CLCC1 NUDT19 PRX NUDCD2 ADAM9 EIF2A GLRX3 TPM3 ACYP1 EVI2B STK4 SEC16A RPS15 COPB2 UBA6 CPNE3 FADD CLIC1 ZZEF1 TRMT2A NCK1 SARNP EP300 ISCU BAG6 CDC50A RPRD1A RCN2 PRMT5 DHX29 MYO9B BLVRA MCM7 EFR3A SLC36A1 EIF3I TOP2A FEN1 SLC30A7 EMC1 TSNAX MAP4 L2HGDH ATP6V0D1 UQCRC1 NDUFA9 GRPEL1 MCM6 HAGH XTBD1 ANXA5 PIR GATD1 TRMT112 RPL13 SRP14 NUMB CC2D1B VPS4B CLPB NRBP1 PTPN23 EXOSC10 AMBP ITGB2 TARBP2 EXOC8 DTYMK RANBP1 LSM12 YARS2 SCARB2 RAB6A COPS6 SLTM SMC1A NHERF1 ARPC4 PHF5A ACAD9 RPL14 CD300LF PCIF1 ITIH2 HM13 NAGA LYPLA2 TRPV2 HRG DEF6 NACA RAD23A NARS1 NANS RPL35A RPS14 HIGD1A THEMIS2 RPS15A RAP1B MRPS34 H1-1 DDX23 TBC1D15 MAGED2 RNPEP GTF2E1 NIBAN1 CMAS POTEF RHOT2 FSCN1 RETREG2 DNAJC25 MAPKAPK3 PGM3 DBT SNRPD2 EEF1E1 ERGIC2 RHOC KCTD12 DLST EBP GLOD4 RBSN SEPTIN7 HNRNPH1 KNTC1 PSMA4 QARS1 RBM4 PLAUR ST13 SLC25A40 HNRNPK ADI1 BPNT1 CD276 SSBP1 INPP5E ALDH3A2 ACBD5 CNPY4 PRDX5 KEAP1 GTPBP4 HNRNPA1 PRPS1 FHOD1 CSNK2A2 GSTK1 RPL10 OTUB1 RPL3 GTF3C5 VAC14 USP7 MICU1 RUVBL1 HSPA1A DAD1 AZGP1 NUDT21 HYOU1 ACSL5 HSPA14 LILRB1 CDC37 COX15 FECH LSM14A HK1 TOLLIP CD81 NFU1 PES1 PSMC5 PNKD PPP2R5A AP1S1 MARK2 GOPC USP8 TKT NDUFB11 NDUFA12 RNF31 SPTBN1 ACAA1 ATP6V1E1 GPN1 CCDC51 DENND4C CRIP1 TRIP6 SYNE2 RGCC NGLY1 ABHD12 KIF13B RTN3 PSME4 HMGB2 IPO5 UGDH LSG1 RPS25 TBL1XR1 CYP2S1 CAPRIN1 NUB1 SLC39A11 DCAKD PSME2 AOX1 PPIA EEA1 ANKFY1 TRAPPC6B PNN COPE DDX18 TP53I11 ZYX LRRC47 PEX14 ARPP19 ADAM17 TXNDC5 SERPIND1 FASN RCSD1 BIN2 CFH BAIAP2 PEBP1 RAB43 UPF2 RTRAF RPL32 FAF2 TFG PARP12 SLC25A24 TMEM256 NUP88 SKP1 PSMG4 FASTKD4 HNRNPDL RFC4 UBA5 MRPL38 ANO6 BROX CCL22 PDLIM7 COX7A2 DHFR SEPHS1 TXNL4A SSR4 PSMD13 PNPT1 HINT2 PSME1 SCFD2 CISD3 COPS7B PITHD1 PIN1 HIP1 TMEM43 TMEM70 YLPM1 PPA2 BCAT1 SOD2 VARS1 PELP1 REXO2 SCAF11 NAP1L4 SEC62 RPS6 BMP2K RPLP0 PSMD4 TRAPPC1 LENG8 TBC1D25 RNF123 PPP2R5E COG2 RPS12 ARL1 CDC123 SYAP1 EXOSC9 RBBP7 RPN2 UBAP2L DHX15 CFB FAS ILF2 SEC23A CLEC16A TMEM222 NRP2 IGF2R PCBD1 SSB EIF1B MAP3K2 SDSL MMS19 PSMC4 HS1BP3 MAGOHB STEAP3 TNPO1 NPM3 BUD31 IVNS1ABP C6 SYNRG UBXN4 PPT1 FAM107B CLPP CDS2 NPC2 TFRC MMUT MYO1F TRIM47 CAP2 CRLF3 PTGS1 HP SAP30BP RBMS1 MGST3 SRRM2 CPM RPS5 IFNAR1 UBE2H ABI1 STX4 STAT2 EIF3D TXNDC12 CYRIA UCHL3 FKBP1A ARL6IP1 NCKAP1L TTC1 IDE SLC12A7 CD59 IRGQ RALA KRT1 PAPSS2 TKFC SCCPDH ACADM RARRES2 RAB10 MMP9 BLOC1S2 POGLUT3 HIBCH DYNC1LI1 ARHGAP18 SNAP29 EEF1D PICALM PF4 STK3 ARAF DPF2 NAPG LARS1 SQOR ARHGAP35 NADSYN1 BPHL PNPO JCHAIN SMARCC1 MSR1 CALR PFDN1 RBBP4 VIRMA PSMG2 ANKZF1 BICD2 LYN BID TMT1B SUB1 BMS1 ACTR1B CARS1 G3BP2 ABCD3 EOGT GLRX5 LAMTOR3 CARHSP1 PPP1R10 PGAM1 KPNA2 HSPA9 RAE1 FKBP4 PPWD1 MRPL12 SAMD9L MRPL13 SHC1 STAM MRPL35 GALK1 RPS3 ATP1A1 DYNLT1 PHGDH IL1RN COPA ACBD3 CFAP20 MCTS1 ARMC10 GRK4 APOB PTPRC SEPTIN10 DAP ATP6AP2 WIPI1 LPCAT1 AGO2 BASP1 ATP5MG USP5 PPM1F MERTK SH3GLB2 UPF3B HSD17B10 PMM2 TMEM38B PCCB NCEH1 ERI3 VIPAS39 FBXO4 ACOX1 ITPRIP SRPRB SDS LAMP1 UBE2Z ASAP1 PSMC1 A1BG PGGT1B M6PR FABP4 TRNT1 MYH9 SEPTIN6 CORO1B HDDC3 HMOX2 EIF6 WDR1 RPL35 EMC6 LTA4H MLEC MCRIP1 BSG PAFAH1B1 SURF4 PSMF1 GSTT1 THOP1 TOMM40 PTPN12 USP14 SELENOP REEP5 HARS2 RBMX UFD1 MREG RMDN1 RBM45 ZNF207 ATP6V1F PAPOLA HSD17B11 TBC1D10B BABAM1 GSTP1 CAB39 MYO1E IGSF6 PPAT AARS2 CCS RAB11FIP1 CFAP54 STUB1 SNW1 DOCK7 MRPS17 BLTP3A GLYR1 RPF2 CEP170 SORBS3 PRKAR1A CBR1 CARM1 HDGF PSMA5 ABCC1 DYNC1I2 RANBP2 FCGRT EIF1AY DNAJA3 ZC3HAV1 USP10 BTF3L4 OGFR NUCLEOLIN LSP1 SYNCRIP PPP1R12A PPIP5K2 CISD1 MANF AFTPH KIAA2013 WDR91 PHPT1 PSMD6 HADH TIMCC MRPL39 NOM1 VWA5A UBA2 ESYT2 EIF4G3 ACSL1 RPL9 RNPS1 KARS1 GOLGA7 PAIP2 ARL8B SOAT1 KRT73 DOHH KIAA0513 SORD JAK1 MTPN RAB21 GLRX DDX3Y SLC27A6 RASA1 DYNC1LI2 GART CDK6 SND1 PFKFB3 PDAP1 FUS ARCN1 ICAM1 KRT6A SF3B2 CHORDC1 GNL1 TNC MRPL41 CPT2 KDM3B NFS1 LAMTOR5 LRCH3 ROGDI FLOT2 EIF3J SPTLC1 ADA GAR1 YTHDF3 MESD RUVBL2 FKBP15 TRIM28 RDH14 TPCN1 FCHO2 CD44 STT3A PDLIM4 LSM5 ACTR1A CCT5 DCAF7 MCM2 SON VPS16 PLIN2 DEK SNX9 DPYSL3 ASPH NUP98 UBE2V1 PSMB9 STIM1 PHIP FCSK EFHD2 RBM39 RAB20 UPP1 JPT1 TYROBP HSPA13 PARVB SLC1A5 CHD4 CCR1 MDH1 RAB12 CSNK2A1 TREX1 ELOC HDAC1 PRRT3 KLC1 ALCAM C6orf120 ARL11 CBX3 IGBP1 APOC4 RPS2 LIMK1 ATG3 SERPINB2 ALAD CORO1A PARK7 SNRPD3 CTBP1 GMIP MPP1 PDHA1 BLOC1S1 AP1B1 ME1 AMPD3 PCMT1 RHBDF2 SNAP23 PSAP DNPEP MYL6 NAF1 EEF1A1 HTATSF1 WASHC4 PLD3 FHIP2A RPS20 DESI1 MEAK7 ATXN10 GTF2H1 GC BTK CLTB RPL36 S100A10 STRN4 DERL2 MKI67 MILR1 PRPF40A GYS1 HDAC2 MRPL21 MGST2 TOX4 MCCC2 LPCAT2 PLEK SSR1 FAHD1 SNX18 DNMT1 SPI1 AGT TRIP4 RNF114 DYNLRB1 TUFM ALDH1B1 TP53I3 ELOVL1 PPP4R3A CAST ITM2B IRF5 MYO5A ITGB1 PTTG1IP SMARCA2 MTX1 VPS36 ATP1B1 SPAG7 TK1 NUP210 VPS29 MAP2K1 ALDH1A2 EMILIN2 MRPS22 CHIT1 ECH1 RPS27L CHMP7 EGLN1 DHX9 KCTD10 INPPL1 DUSP3 ELOB MAD2L1 ARL3 FLNB P4HB PRXL2A GPAT3 AP2A1 SCLY HTRA2 ACTR2 HAT1 NUDT9 SLC39A8 EMC10 TMED10 CD63 BCKDK CSTF2 ATP13A1 YARS1 FBP2 THRAP3 GOLGA5 NGDN RNASEH2C SRP68 DPCD CAMK2G MTOR RPLP1 TMED7 CBL ABCF3 SLC4A7 RAD23B TRMT1L CLINT1 STRN3 ITPR2 WBP2 RPP30 U2AF2 MSMO1 TAF9 MPST LGALS3 SLC16A1 RASA2 GMFB LGALS9 LIMA1 NEDD8 RASA3 TPM4 NOB1 VPS53 ALDH2 HACD3 UBAP1 SLC44A1 BPNT2 PUF60 LARP4 LILRB5 STON2 CIAO2A HK3 HSPD1 ADPGK GIMAP1 ARHGAP17 CD36 SLC25A12 SRSF3 SCAMP1 TOR1AIP1 GMPR2 PPM1B AMDHD2 GTF2B NDUFAF3 FLYWCH2 EFL1 VPS37B VAPB OSBPL8 RAP1A CYP27A1 HEBP2 ROMO1 ANKMY2 NAE1 LCP1 PSMD14 CHCHD3 PPP3CB EMC7 PIGK TTC38 TRAPPC3 DDX19A ALDH6A1 TWF2 RPL15 SHOC2 GPAA1 RBM26 ACO2 ZFYVE16 SH3GL1 RAPGEF1 PCBP2 VCP ARPC5L GSK3B IDH1 AHNAK DDX39A LAIR1 VPS28 COA7 SOD1 HBB HEXA NDUFV2 VPS35L SGPL1 H2BC1 COPG1 PPP6R3 CS NAA50 UBE3A ICMT CSTF1 CYP20A1 CCM2 UBL4A HSP90AA1 CYTH1 CELF2 RAB1B LONP1 ZC3H7B ACOX3 PFDN2 ETFA VPS18 ALDH7A1 CPT1A IDH3A PLCD1 DHRS7B MATR3 PITPNA F11R TPT1 NDUFB10 JPT2 PEA15 PELO RABGGTB G3BP1 CHP1 YBX3 MTHFD2 IPO11 NDUFA2 NDUFAF2 TUBGCP2 RUSF1 NDUFS8 PTPRA RNMT LIMS1 PTGR2 OPA1 SRP54 FAM162A RPL37A PGRMC2 CMPK1 RPSA RPA2 DYNC1H1 LAPTM5 SPC24 NDUFB6 LILRB2 ADGRE2 STRADA CPOX EEF1B2 NF1 IVD UBE2N TRIR APBB1IP PPP1R7 FLII KPNA1 PGM1 NES LEMD2 CDKN2AIP LETM1 ANPEP EPS8 HACL2 KPNA3 MAIP1 MON1B NKRF GLIPR1 UNC45A IK SZRD1 ALDH16A1 CBX1 YIF1B SAFB2 APOA1 MRTO4 DDX60L SNRPE IPO7 ABRACL MTMR10 GRAMD4 MTA1 UBQLN1 ARL8A APIP CLTC SRSF2 ITPA EDF1 HERC4 SNX3 CTSD TMSB10 PIGU DIMT1 SELENOH DNAJC8 PSMG1 CFAP157 PHKG2 SERPINA1 TMEM87B RTCA TRA2A YWHAB SRSF5 ASRGL1 CYB5R3 CDK5 FOXRED1 RETSAT LCP2 SERBP1 RBM8A RAN SLC29A3 PRKCSH SLC16A3 CPSF3 AHSG PTPRE FERMT3 CP COX17 NPLOC4 MSN PPP1R11 ANXA1 CAT MRPL37 CAPNS1 UBE2E3 GORASP2 TM9SF4 LYVE1 NIBAN2 PTER MOGS MIOS LPL SH3BGRL3 FAM3C MTMR14 DSP FKBP5 PGM2 ARIH1 NUDC SIGLEC7 MAVS TFAM H1-2 BIRC6 EDC4 ITGB5 AVL9 CSDE1 FLOT1 AGTRAP NT5C DAB2 PTRHD1 NDUFA8 PSMD7 TMEM109 SMNDC1 TMEM97 TCIRG1 AFM SLC38A9 DDOST NOP9 LHPP OSBPL11 DDX1 PABPC1 SCYL1 WIPI2 CUL4B DTX2 SCAMP4 FABP9 MTCH1 ZNF622 DIPK2A PRMT1 SEC23B RMDN3 RGS10 MRPL9 HTATIP2 GIT2 MRPS35 GFM1 UCHL1 RPL7A FGD3 HNRNPD PRAM1 EIF4A3 CLMN HMGA1 AK4 BCAS3 CASP10 CNP VAMP8 GNB2 CHCHD2 POLD1 LILRB4 TIGAR VAPA HSPB1 STK38L HNRNPH2 TSLIG3A DNPH1 RAB31 HARS1 ATAD3B ACSF3 SIL1 UBA7 CAMK2D C1orf50 TPD52L2 GBA1 CRYBG1 HP1BP3 FETUB ATG4B HFE BCCIP ABHD16A GATM AIFM2 MYO1C NCF2 NOP2 CDK10 SMARCD3 EEF2 MT-CO2 PPP2R1B TF PRKDC SCYL2 YWHAG SF3B6 GFAP ERO1A POP1 FBLN1 PPIF EIF4E RAB4A SMARCE1 NECTIN2 ACO1 SPINT1 VTA1 PFDN4 ZC3H15 AGPAT1 CD84 PURA PITRM1 KHDRBS1 SQLE KPNA4 SLIRP FUBP3 GIMAP2 TRPM7 ENOSF1 TSTD1 OCIAD1 ZC3H18 CMKLR1 TIMM13 COG3 FKBP8 GTF2I
Column: Table_6.xlsx-SARS-CoV-2_D5_vs_Mock_D5-Gene_names
Caption: change ≥ 2, on days 1, 3, and 5, respectively, after viral challenge ( **Supplementary File 6**)  Click here for additional data file

Paper: PMC8521106 (part 2 of 2)
